Source: Rummagene, which extracts columns of genes from supplementary tables. Genes are given as human symbols even where the study used another organism, and not in the table's order.

Genes (33): ADAMTSL1, BDKRB1, BMP2, CNTNAP3, COL14A1, COL4A4, COL4A6, DCLK1, EBF1, EPHA5, FBN2, FGF13, FGFR2, FPR3, GAP43, ITGBL1, MFAP4, MME, MMP3, MYCT1, MYOZ2, NEFL, NLGN4Y, PCOLCE2, PSG5, RGCC, RSPO3, S100A4, SALL1, SERPINB2, SPOCK3, ST6GALNAC5, TENM2
Column: 1476-4598-9-13.nxml--Abbreviation
Caption: the gene expression profile of Cfs was compared to those of two Lfs namely Lf**1**  List of top 20 common up-regulated genes and top 20 common down-regulated genesDACSPOCK3NPYRCOL14A1B-50PCPE2SORB2MYOZ2PAI2DCLKFPRL2CASPR3ITGBL1COL4A6MYCT1S100A4HSPDEA1NEFLADAMTSR1EBFSIAT7EFBN2FGFR2PSGSALL1MMETEN-M2RSPO3BMP2ANLGN4YDKFZp564I1922COL4A4BRADYB1MFAP4MMP-3RGC32FGF13EPHA5IL-24

Paper: PMC2841583
